Paper: PMC11297443
Gene lists read by software from the paper's tables and supplementary files (Rummagene). Names were converted to human gene symbols, whatever the organism studied; row order is not kept.

Column: peerj-12-17833-s008.xlsx-Sheet1-gene
Genes (998): AADAC, AARD, ABCA1, ABCA13, ABCA8, ABCA9, ABCC8, ABI3BP, ACACB, ACADL, ACER1, ACKR1, ACSBG2, ACTA2, ACTG2, ACTN2, ADAM33, ADAMTS1, ADAMTS18, ADAMTS6, ADAMTS8, ADAMTSL1, ADAMTSL3, ADARB2, ADCY2, ADCY5, ADCYAP1, ADCYAP1R1, ADGRB3, ADGRL3, ADH1B, ADH1C, ADH4, ADHFE1, ADIPOQ, ADRA1A, ADRB2, ADRB3, AFF2, AFF3, AGT, AGTR1, AIRE, AKAP6, ALDH1A2, ALKAL1, ALPK2, AMPD1, ANGPTL1, ANGPTL5, ANGPTL7, ANK2, ANKRD35, ANKRD53, ANKRD65, ANKS1B, ANO5, ANOS1, ANTXR1, AOC3, AOX1, APLNR, APOA4, APOB, APOD, AQP4, AR, ARHGEF25, ARHGEF26, ARHGEF4, ARK2C, ARL4D, ARRDC5, AS3MT, ASB2, ASB5, ASPA, ASPN, ASTN1, ASXL3, ATCAY, ATOH8, ATP1A2, ATP1B2, ATP2B2, ATP2B3, ATP6V1G2, ATRNL1, B3GAT1, BAALC, BARX1, BCHE, BEND5, BEX1, BEX2, BEX4, BHMT, BHMT2, BICC1, BMP3, BMP5, BMPER, BOC, BOLL, BTBD19, BTNL2, C12orf42, C14orf132, C16orf89, C1QTNF2, C1QTNF4, C1QTNF7, C1QTNF9, C22orf23, C4A, C4B, C5orf58, C7, C8orf88, CABCOCO1, CACNA1E, CACNA2D3, CADM2, CADM3, CALHM5, CALY, CAMK2B, CAND2, CARTPT, CASQ2, CATSPERT, CAVIN2, CBLN1, CBX7, CCDC160, CCDC169, CCDC178, CCDC198, CCDC200, CCDC69, CCKAR, CCKBR, CCL14, CCL21, CCL22, CCN4, CCN5, CCNA1, CCR4, CCR5, CCR8, CD177, CD300LG, CD36, CD84, CDH10, CDH11, CDH19, CDH22, CDH6, CDKL4, CDO1, CELF3, CERS4, CES1, CFHR3, CGNL1, CHAD, CHGA, CHGB, CHL1, CHODL, CHRDL1, CHRM2, CHRM5, CHRNA6, CHST9, CIDEA, CILP, CILP2, CLCNKA, CLDN10, CLDN5, CLEC10A, CLEC2L, CLEC3A, CLEC3B, CLEC4G, CLU, CLVS2, CMA1, CMTM5, CNGA3, CNKSR2, CNN1, CNR1, CNTN1, CNTN2, CNTN3, COL10A1, COL19A1, COL21A1, COL22A1, COL3A1, COL4A5, COL4A6, COL6A3, COL6A6, COL8A1, COL9A1, COMP, CORIN, CPA3, CPB1, CPE, CPEB1, CPED1, CPXM1, CPZ, CR1L, CRHBP, CRISPLD1, CRTAC1, CRTAM, CRYAB, CSF2RA, CSGALNACT2, CSMD2, CST2, CTCFL, CTNNA2, CTNNA3, CTSG, CTXND1, CXCL12, CXCL13, CXCL14, CYBB, CYBRD1, CYP11A1, CYP24A1, CYS1, DAAM2, DAB1, DACT1, DACT3, DAO, DCAF12L2, DCDC2, DCHS2, DCLK1, DCN, DCT, DDX4, DES, DGKB, DGKG, DGKI, DIO2, DIRAS1, DIRAS3, DKK2, DLG2, DMD, DMRTA1, DNAI2, DNAJB13, DNAJB5, DNASE1L3, DOK5, DPP10, DPP6, DPT, DPYS, DSCAML1, DTNA, DUSP26, EBF2, ECEL1, ECRG4, EEF1A2, EFCAB13, EFCAB8, EFS, ELANE, ELOVL2, EMILIN3, ENAM, ENPP3, ENPP6, ENTREP2, EOMES, EPHA6, EPHA7, ERICH4, ESRRG, F13A1, F2R, F2RL2, FABP4, FAM107A, FAM110D, FAM135B, FAM180B, FAM181B, FAM216B, FAM217A, FAP, FAT3, FAXC, FAXDC2, FBLN1, FBN3, FBXL22, FBXO27, FCER1A, FCER2, FCRL3, FER1L5, FEV, FGF10, FGF14, FGF2, FGL2, FHL1, FLG, FLNC, FLRT1, FMN2, FMNL3, FMO1, FN1, FNDC1, FNDC5, FOXC2, FOXD3, FOXF1, FOXF2, FOXI2, FOXP2, FRRS1L, FXYD1, FXYD6, FYB1, GABRA5, GABRG2, GABRP, GABRR2, GALNT15, GALNT16, GALR1, GAS1, GASK1B, GATA3, GATA5, GBA3, GCG, GDF10, GDF7, GFRA1, GFRA2, GFRA3, GGT5, GGTA1, GHR, GIP, GLI1, GLIS2, GLIS3, GLP2R, GNAO1, GNAZ, GNG4, GNG7, GPER1, GPIHBP1, GPM6A, GPM6B, GPR141, GPR155, GPR17, GPR27, GREB1, GREM2, GRIA1, GRIA2, GRIA4, GRIK2, GRIK3, GRIK5, GRIN2A, GSTA1, GSTM2, GSTM5, GUCY1A2, GYPC, GYS2, HAND2, HCAR1, HDC, HEATR9, HEPACAM, HEYL, HIF3A, HLF, HMGCLL1, HORMAD1, HOXA4, HPCAL4, HPGDS, HPSE2, HS6ST3, HSPB3, HSPB6, HSPB7, HSPB8, HTR1F, HTR7, ID4, IDO2, IFI44L, IFIT2, IGFBP6, IGFN1, IGSF10, IGSF11, IKZF3, IL1RAPL1, ILDR2, INA, INSYN1, INSYN2B, ITGA11, ITGA4, ITGA8, ITGAD, ITGBL1, ITIH2, ITIH5, ITM2A, JAK3, JAM2, JCHAIN, JPH2, KBTBD12, KCNA1, KCNA2, KCNA5, KCNB1, KCNB2, KCND2, KCNG3, KCNH2, KCNJ16, KCNK3, KCNMA1, KCNMB1, KCNMB2, KCNQ5, KCNS1, KCTD8, KIAA0319, KIAA0408, KIF1A, KIRREL3, KIT, KLF15, KLF9, KMO, KRABD1, KRT222, KY, L1CAM, L1TD1, L3MBTL4, LAMP5, LAT, LBH, LCN10, LCN6, LCT, LDB3, LDHAL6B, LDOC1, LEF1, LGI1, LGI3, LGI4, LHFPL4, LIFR, LILRA4, LIMS2, LINGO2, LIX1, LMO1, LMOD1, LONRF2, LOXHD1, LPAR1, LPAR3, LRAT, LRFN5, LRP1B, LRP2, LRRC10B, LRRC32, LRRC3B, LRRC43, LRRN4CL, LRRTM1, LTBP2, LTF, LUM, LVRN, LYG2, LYNX1, LYVE1, LZTS1, MAB21L1, MAB21L2, MAF, MAK, MAL, MAMDC2, MANSC4, MAOB, MAP6, MAPK10, MAPK4, MAPT, MARCHF1, MAS1L, MASP1, MATN3, MC2R, MEI4, METTL24, MFAP4, MFAP5, MGAT4C, MILR1, MLN, MLNR, MMP7, MMRN1, MORN3, MORN5, MOV10L1, MRGPRF, MS4A10, MS4A14, MS4A2, MSRB3, MTTP, MTUS2, MUSK, MXRA5, MYH1, MYH11, MYL3, MYL9, MYLK, MYO3B, MYOC, MYOCD, MYOM1, MYOT, MYOZ2, MYRIP, NACAD, NALCN, NAP1L2, NBEA, NCAM1, NCCRP1, NDN, NDST4, NECAB1, NEFL, NEFM, NEGR1, NELL1, NEXMIF, NFASC, NGFR, NIBAN1, NIPAL4, NKAPL, NLGN1, NME5, NME8, NMRK2, NNAT, NOS1, NOVA1, NPAS4, NPHS1, NPPC, NPR1, NPR3, NPTX1, NPY, NPY1R, NPY5R, NRG2, NRG3, NRSN1, NRXN1, NSG2, NT5C1A, NTN1, NTNG1, NTRK3, NUDT10, NUP210L, NXPE4, NXPH3, OGN, OLFM3, OLFML2B, ONECUT1, OPCML, OXTR, P2RX2, P2RY14, P3H2, PACRG, PADI2, PAK5, PALM2AKAP2, PAPPA2, PARP15, PAX5, PCDH10, PCDH19, PCDH9, PCOLCE2, PCP4, PCP4L1, PCSK1N, PCSK2, PDE1C, PDE2A, PDGFRB, PDK4, PDLIM3, PDZD4, PDZRN3, PDZRN4, PEBP4, PEG3, PENK, PER1, PGM5, PGR, PHF21B, PHOX2A, PHOX2B, PHYHD1, PI15, PI16, PIANP, PID1, PIRT, PKD1L1, PKD1L3, PKHD1, PKHD1L1, PKNOX2, PLA1A, PLA2G2D, PLA2G5, PLAAT1, PLAC9, PLCXD3, PLD5, PLIN1, PLIN4, PLN, PLP1, PLPPR3, PLPPR4, PLXDC1, PLXNC1, PMP2, PNCK, PNOC, POPDC1, POU5F2, POU6F2, PPP1R12B, PPP1R14A, PPP1R1A, PPP1R3C, PRAM1, PRDM8, PRELP, PRIMA1, PRKAA2, PRKAR2B, PRKCG, PRKN, PRND, PROX2, PRPH, PRRT4, PRRX1, PRUNE2, PSD, PTCH2, PTCHD1, PTGDS, PTGER3, PTGIS, PTH1R, PTN, PTPRZ1, PTX3, PVRIG, PWWP3B, PYGM, RAB39A, RAB9B, RADIL, RAI2, RANBP3L, RASGEF1C, RASGRF1, RBFOX3, RBM11, RBM20, RBM24, RBP7, RBPMS2, RCAN2, REEP1, REEP2, RELN, RERG, RERGL, RGMA, RGN, RGS11, RGS2, RGS9, RIC3, RIMBP2, RIMS1, RIMS4, RND2, RNF112, RNF150, RNLS, RORB, RPRM, RPS6KA6, RSPO1, RSPO2, RTL5, RXRG, RYR2, RYR3, SALL2, SALL4, SAMD3, SBSPON, SCARA3, SCARA5, SCARF2, SCG2, SCG3, SCGN, SCIMP, SCN2B, SCN4B, SCN7A, SCNN1B, SCTR, SCUBE1, SCUBE2, SEC14L4, SEC14L5, SELE, SELENOP, SELL, SEMA3D, SEMA3E, SEMA5B, SEMA6D, SEPTIN14, SEPTIN5, SERTM1, SETBP1, SEZ6L, SFRP1, SFRP4, SFRP5, SFTPD, SGCA, SGCG, SH2D1A, SH3GL2, SH3GL3, SHISA3, SHISA6, SHISA9, SHISAL1, SHOC1, SIGLEC10, SLC15A1, SLC16A7, SLC17A7, SLC18A3, SLC19A3, SLC22A17, SLC22A9, SLC27A6, SLC2A12, SLC2A2, SLC2A4, SLC30A8, SLC35F4, SLC3A1, SLC4A9, SLC51B, SLC5A7, SLC6A15, SLC6A4, SLC7A14, SLC7A3, SLC8A2, SLC9A9, SLFN12L, SLIT2, SLITRK2, SLITRK3, SLITRK5, SLITRK6, SMIM10L2A, SMIM10L2B, SMOC2, SMPX, SMTNL1, SMYD1, SNAP25, SNAP91, SNCG, SNRPN, SNTG2, SORBS1, SORBS2, SORCS1, SORCS3, SOSTDC1, SP140, SPARCL1, SPATA21, SPATA9, SPDYE1, SPDYE2, SPDYE2B, SPEG, SPHKAP, SPINK2, SPMIP5, SPOCK1, SPOCK3, SPON1, SPTA1, SPX, SRPX, SRPX2, SRRM4, SSBP2, SST, ST8SIA2, ST8SIA3, ST8SIA6, STAG3, STMN2, STMN4, STUM, SUCNR1, SULF1, SULT2A1, SV2C, SVOP, SYCP2L, SYNC, SYNDIG1, SYNGR1, SYNM, SYNPO2, SYT10, SYT14, SYT16, SYT4, TAC1, TAC4, TACR1, TACR2, TAFA4, TAFA5, TAGLN, TAGLN3, TCEAL2, TCEAL5, TCEAL6, TCEAL7, TCF23, TCHH, TDRD6, TENM2, TENM4, TENT5B, TFEC, TGFB2, TGFBR3, THBS2, THPO, THSD4, TIGIT, TIPE3, TKTL1, TMEFF2, TMEM100, TMEM119, TMEM132C, TMEM25, TMEM252, TMEM255A, TMEM35A, TMEM59L, TMEM63C, TMEM74, TMOD1, TMT1A, TNFSF18, TNNT3, TNS1, TNXB, TOX, TPM2, TPO, TPSAB1, TPSB2, TPSD1, TRAPPC3L, TRARG1, TREH, TREML1, TRIM17, TRIM55, TSC22D3, TSLP, TSPAN7, TTC16, TTC24, TUB, TUBB4A, TUNAR, TXLNB, TYRP1, UBE2QL1, UNC45B, UNC5D, UPK1B, USP2, VCAM1, VCAN, VEGFD, VIP, VIPR2, VIT, VWA5B1, VWC2, VXN, WDR17, WDR49, WDR87, WFIKKN2, WIF1, WNT6, WNT9A, WSCD2, XAF1, XKR4, XPNPEP2, ZAN, ZBTB16, ZDHHC15, ZNF385B, ZNF471, ZNF536, ZNF626, ZNF662, ZNF99, ZSCAN18

Column: peerj-12-17833-s011.xlsx-Sheet1-Unnamed_1
Genes (7): CIDEA, CST2, DNAJB13, ONECUT1, SNCG, THPO, UPK1B
